Paper: PMC5673830
Gene lists read by software from the paper's tables and supplementary files (Rummagene). Names were converted to human gene symbols, whatever the organism studied; row order is not kept.

Column: fmicb-08-02129.nxml--Gene
Caption: Table **1**  Primers and shRNA used in this studyATF6ATF4CHOPCalnexinCalreticulinERp57EDEM1GAPDHGRP78GRP94XBP1(s)XBP1(u)CSFV-NS5BXBP1shGRP78Scramble
Genes (9): DDIT3, HSP90B1, XBP1, ATF6, ATF4, EDEM1, GAPDH, PDIA3, HSPA5
